Paper: PMC12553471
Source: Rummagene, which extracts columns of genes from supplementary tables. Genes are given as human symbols even where the study used another organism, and not in the table's order.

Column: iovs-66-13-36.nxml-Table_2-Gene
Genes (7): IRF8, CSMD2, TRHDE, SRGAP2C, RRM2B, ZNF367, CTNNA2

Column: iovs-66-13-36.nxml-Table_3-GENE; iovs-66-13-36_s001.docx-3-GENE
Genes (7): ST6GAL1, AFAP1L1, SLC30A9, USP15, HPS3, PELI1, UACA

Column: iovs-66-13-36.nxml-Table_4-Gene
Genes (6): CUL1, ADCYAP1, PCDH10, MCPH1, DOK5, BRINP1

Column: iovs-66-13-36.nxml-Table_5-Gene
Genes (11): PDS5A, PCBP4, CBX4, APBB1IP, TRIO, TES, NCAM2, IRF8, RETREG1, TSPAN3, PTGER2

Column: iovs-66-13-36_s001.docx-2-Gene
Genes (10): ARSJ, SNRPA1, TRIM2, CTNNA2, FOXK2, UBE4B, KIF1B, PGD, HS3ST3B1, ARHGEF3

Column: iovs-66-13-36_s001.docx-4-GENE
Genes (5): HPS3, ST6GAL1, SCPEP1, WAC, ARV1

Column: iovs-66-13-36_s001.docx-6-Closest_gene
Genes (9): PCDH10, BRINP1, SMCHD1, MCPH1, CUL1, CSMD2, DOK5, H6PD, ADCYAP1

Column: iovs-66-13-36_s001.docx-8-Closest_gene
Genes (12): RETREG1, APBB1IP, NPPA, TMOD2, TES, PCBP4, NCAM2, PTGER2, PDS5A, ACTRT2, IRF8, TRIO

Column: iovs-66-13-36_s001.docx-11-GENE
Genes (36): LRTM1, EPB41, MSI1, GPR61, ZFR2, CCSAP, GDPD4, FAM169A, GABRB3, NT5E, BHLHE41, MGARP, CLMB, USH2A, MSI2, RALGPS2, KIF1B, RPGRIP1, SLC1A7, FOXH1, FAIM, FIMP1, NTM, ZDHHC2, GNB1, GRK1, GSC2, TNRC6C, DNAH17, SCG3, MAP6, OR10AD1, KCNAB3, PLA2G4C, SYDE2, TRPC3
